Gene lists read by software from the paper's tables and supplementary files (Rummagene). Names were converted to human gene symbols, whatever the organism studied; row order is not kept.

Genes (8): ADTRP, ENPP4, FMNL2, GRIA2, IGSF22, LMNTD1, PPARG, TSBP1
Column: 439_2011_1089_MOESM2_ESM.doc-0-Gene
Caption: Supplementary material 2 (DOC 36 kb)

Paper: PMC3277701
